Gene lists read by software from the paper's tables and supplementary files (Rummagene). Names were converted to human gene symbols, whatever the organism studied; row order is not kept.

Genes (5): ANGPT1, APLNR, CXCL9, SERPINE1, TIMP3
Column: mmc1.xlsx-S2-Supplementary_Data_2_The_protein_expression_in_human_heart_tissue

Paper: PMC12877814
